Paper: PMC13558752
Source: Rummagene, which extracts columns of genes from supplementary tables. Genes are given as human symbols even where the study used another organism, and not in the table's order.

Column: v1.xml-Table_1-Serum_protein
Genes (20): LIF VEGFA CXCL8 IL7 KITLG CXCL10 PDGFB IL22 CCL3 PGF IL6 TNF CCL4 HGF EGF CXCL12 IL15 CCL5 CCL2 VEGFD

Column: 41467_2026_76232_MOESM3_ESM.xlsx-Table_6_Patient_cytokines-Unnamed_1
Genes (23): CCL3 CXCL1 IL10 IL13 IL17A CSF2 IL7 IL6 IL4 IL22 BDNF KITLG LIF IL18 IL15 VEGFD CXCL8 IL5 CCL2 IL2 IL1RN EGF TNF
